Paper: PMC13320813
Gene lists read by software from the paper's tables and supplementary files (Rummagene). Names were converted to human gene symbols, whatever the organism studied; row order is not kept.

Column: PDI3-4-e70053-s001.xlsx-Table_S1-Table_S1_Overlapping_differentially_expressed_genes_identified_in_Pre_treatment_vs_Normal_and_Treatment_stage_vs_Pre_treatment_comparisons
Genes (334): RPS12, SCLT1, PSME2, CALR, H2AC6, BLK, RALGPS2, PTMS, TCL1A, ARHGAP24, NKG7, DENND5B, FCER2, COPE, CST7, NIBAN1, ADAM28, SLAMF7, FGFBP2, MAN1A1, MED13L, PPIB, AKAP19, ACSM3, ADGRE5, IL32, OSBPL10, PICALM, CTSD, CX3CR1, SRGN, NELL2, TNFRSF1B, HDAC9, EIF4G3, FGR, ZNF683, PDE4D, SIPA1L1, BIRC3, RAB30, UBE2E2, CD8B, PCDH9, HLA-DQA1, APOBEC3G, WWOX, HLA-DPB1, ERC1, GPR183, TTC38, TUBA1C, HAVCR2, RUFY1, AHNAK, EBF1, HOPX, SLC25A5, KLRD1, SELENOS, XCL2, MAML3, BCL11A, CRIP1, TCF4, METRNL, DIPK1A, CCL4, VCL, TMEM156, EFHD2, VOPP1, ARHGAP26, PRKCB, TGFBR3, PIP5K1B, ETV6, FGD2, ADAM19, DTHD1, CD63, PYHIN1, DPYD, CA2, FCRL6, MYO1F, CTSW, LRRN3, ABI3, MAP3K7CL, EIF3A, RUBCNL, GLCCI1, DAPP1, TBX21, GBP1, MAF, PLEK, DNAJC1, IKZF2, RORA, HLA-DMA, BMP2K, PTPN12, NCOA4, ZBTB38, PPBP, EAF2, PTGS1, CYBA, NCF1, CD160, LYN, HLA-DRB1, SNX29, C12orf75, PRDM1, PPP2R2B, PASK, CLIC4, SYK, CCL5, CLU, SYNE2, FNDC3B, YBX3, NCOA3, PRELID1, PRKAR2B, CD300A, IL7R, HLA-DPA1, PTGDR, NIBAN3, MTURN, KLRF1, ITGA2B, JAK2, ATOSA, RGS18, RAN, TPM4, STAP1, ATXN1, CHST12, LARGE1, USP6NL, SPN, NCR1, PRSS23, GP9, TOX, OSTC, CEP78, JCHAIN, HSPE1, FCHSD2, AQP3, TREML1, GNG7, SETBP1, GBP5, PGRMC1, CDK14, HVCN1, RABGAP1L, TSC22D1, NCALD, MMD, PTPRE, GAPT, S100A11, GLIPR2, VIM, IL2RB, ITGB1, IFIT3, SMC6, MS4A1, TPI1, PLEKHG1, AFF3, DENND1B, HSP90B1, MTSS1, ZEB2, SPON2, CCL4L2, SIPA1L3, KLRC1, ITGA4, C1orf21, PTCRA, GZMB, FCRL1, CD8A, BNC2, TSPO, ARHGAP10, VPREB3, LGALS1, STX7, AOAH, BLNK, FCGR3A, CCSER1, CAVIN2, HLA-DRA, RPLP0, CLIC3, XBP1, GSTP1, TYROBP, NRGN, PEBP1, CYCS, TKT, ITPR2, TMEM258, COL19A1, S100A6, EIF2AK3, KLRG1, CD79B, IQGAP2, PRF1, ISG15, STRBP, GNLY, PLCL1, ASCL2, ODC1, TXN, AIF1, CR1, CMTM5, FCER1G, KHDRBS2, GZMA, ALOX5, SWAP70, APOBEC3C, PARVB, MCTP2, SNRPG, PFN1, LYST, ACTG1, MT2A, ANXA2, PDGFD, ADGRG1, SESN3, CTSA, PPM1L, PPA1, GRK3, IDH2, PELI2, RSAD2, VAV3, S1PR5, EOMES, GAPDH, NUMB, CD22, HLA-DQB1, MYL9, MYOM2, TMEM40, CD38, RAPGEF2, LTB, CEBPB, BACH2, PTGER2, KLRB1, PRKCE, TPD52, MATK, CD79A, COBLL1, LIMS1, CLIC1, PF4, S100A4, S100A10, RAP1GAP2, TUBB1, LAG3, CMC1, H4C3, PDLIM1, SYNGR1, BCL2, GNG11, IFI6, PAX5, MYBL1, BANK1, ADK, AUTS2, EEF1A1, SPARC, CDK2AP2, SEC61B, ANXA1, CD74, GNAI2, FHIT, SSR4, RPLP1, HLA-DMB, ID3, SEC61G, LYAR, MEF2C, GZMH, PYCARD, LAIR2, ID2, BRI3, SAMSN1, HSP90AA1, ANTXR2, TRIO, ACRBP, CHCHD2, ATP1B3, FKBP11, RGCC, EPSTI1, IL4R, CEBPD
